Paper: PMC9236240
Source: Rummagene, which extracts columns of genes from supplementary tables. Genes are given as human symbols even where the study used another organism, and not in the table's order.

Column: pntd.0010536.s002.docx-0-Gene; pntd.0010536.s005.docx-1-Gene
Caption: **S2 Appendix**  Population Genotype Frequencies.The frequency of each genotype for each SNP under investigation among the study population.(DOCX)  Click here for additional data file
Genes (12): FOXP3 GATA3 IFNG IL10 IL13 IL33 IL4 STAT4 STAT5A STAT5B STAT6 TBX21
